Paper: PMC3065343
Gene lists read by software from the paper's tables and supplementary files (Rummagene). Names were converted to human gene symbols, whatever the organism studied; row order is not kept.

Column: mmc4.xls-FAK_pathway-Transcripts_signficantly_altered_q_0_01_that_are_involved_in_the_Focal_Adhesion_Kinase_pathway_FAK_Kegg_ID_4510
Caption: Suppl Table 4: Co-ordinated regulation of genes in KEGG pathways. Average hybridization signals are shown for transcripts significantly altered in Fatty-acid metabolism (KEGG 00071), ECM-receptor interactions (KEGG 4512), Focal Adhesion (KEGG 4510) and Fatty-acid metabolism KEGG 00071) pathways
Genes (45): ACTN1, BCL2, BRAF, CAPN2, CCND3, COL1A2, COL4A1, COL4A2, COL5A1, COL6A1, EGFR, ERBB2, FLNB, FLNC, FN1, ITGA1, ITGA3, ITGA5, ITGB1, ITGB5, ITGB8, JUN, LAMA3, LAMA4, LAMA5, LAMB1, LAMB3, LAMB4, MAPK3, MAPK9, MET, MYL10, PAK2, PAK4, PAK6, PDGFB, PGF, PIK3CD, PRKCA, PTEN, PTK2, SRC, VASP, VAV2, VAV3

Column: mmc4.xls-ECM_interaction_pathway-Transcripts_signficantly_altered_q_0_01_that_are_involved_in_the_ECM-receptor_interaction_pathway_Kegg_ID_4512
Genes (20): CD44, COL1A2, COL4A1, COL4A2, COL5A1, COL6A1, FN1, GP1BA, ITGA1, ITGA3, ITGA5, ITGB1, ITGB5, ITGB8, LAMA3, LAMA4, LAMA5, LAMB1, LAMB3, LAMB4

Column: mmc4.xls-Fatty_acid_metabolism-Transcripts_signficantly_altered_q_0_01_that_are_involved_in_the_Fatty_acid_metabolism_pathway_Kegg_ID_00071
Genes (13): ACAA1, ACADL, ACADSB, ACAT1, ACSL4, ALDH2, ALDH3A2, ALDH7A1, CPT2, ECHS1, EHHADH, HADH, HADHB

Column: mmc3.xls-only_sheet-Gene_Symbol
Caption: Suppl Table 3: Transcripts different between EVT and VT. 885 transcripts were significantly different at q < 0.01 and differing by >4 fold. Individual hybridization signals are shown for each sample, following normalization (log2 values) and the magnitude of the fold change (EVT vs VT) is then given
Genes (735): ABCC3, ACACA, ACAD11, ACOT7, ACP3, ACSL4, ACSM3, ACSS1, ACTN1, ACVR1B, ACVRL1, ADAM19, ADAMTS19, ADD3, ADGRF5, ADGRG1, ADGRG6, ADHFE1, ADIRF, AGL, AIF1L, AIG1, AK3, AKAP12, ALAD, ALDH1A3, ALDH4A1, ALDH7A1, ANKRD50, ANTXR1, APLP2, APMAP, APOBEC2, ARG2, ARHGAP23, ARHGAP28, ARHGDIB, ARHGEF10, ARHGEF2, ARL4A, ARRB1, ART4, ASAP3, ASNS, ASPHD2, ATF3, ATOSB, ATP13A2, ATP2B4, ATP5MK, ATP6V0E2, ATP6V1B1, ATP6V1C2, ATP7B, ATXN1, AZIN1, BAIAP2L1, BCAT2, BCL2, BEX1, BEX2, BEX3, BEX4, BMP7, BST2, BTBD3, BTG2, BTG3, C1QTNF1, C1orf21, C9orf72, CACNB3, CADM1, CALU, CAMK2G, CAMK2N1, CARHSP1, CAT, CAVIN1, CBL, CBS, CBX4, CCDC34, CCN2, CCND3, CCNL1, CCR1, CCR7, CD24, CD276, CD44, CD46, CD68, CD9, CDC42EP5, CDCA7, CDH3, CDK2, CDK6, CDO1, CDR2, CDYL, CEACAM1, CEBPA, CENPF, CEP152, CFB, CHI3L2, CHRM5, CHRNB1, CHST7, CKMT1A, CKMT1B, CKS2, CLDN1, CLDN10, CLIC4, CLN3, CLTB, CMKLR2, CMTM3, CMTM4, CMTM7, CMYA5, CNKSR3, CNN2, CNN3, CNTNAP2, COBL, COL27A1, COL4A1, COL5A1, COLEC12, COLGALT1, COMT, CORO6, CPEB2, CPXM2, CPZ, CRIP2, CRISPLD2, CROT, CSF1R, CSF3R, CSH1, CSHL1, CSRP2, CST6, CTDSPL, CTNNBIP1, CXCL16, CXXC5, CYGB, CYP19A1, CYP26A1, CYP2J2, CYP2S1, CYSTM1, DAB2, DDIT3, DDIT4, DEFB1, DEGS1, DEPP1, DHRS1, DHRS9, DIO2, DIS3L, DLX5, DNAJB1, DNM1L, DNMT1, DOCK5, DOCK8, DSC3, DSE, DUSP1, DUSP6, DUSP9, E2F5, ECH1, ECHDC2, ECI2, EDNRB, EEF1A2, EFEMP1, EFNB1, EGFR, EGR1, EGR2, ELF5, ELL2, ELMO1, ELOVL4, ENPEP, EPB41L3, EPCAM, EPHB2, EPHB3, EPHB4, EPN3, EPSTI1, ERBB2, ERN1, ERVFRD-1, ERVW-1, ESAM, ESRRG, ETS1, ETS2, ETV5, EVA1B, EVL, EXTL2, EXTL3, EYA2, F5, FAM110A, FAM13A, FAM184A, FAM3B, FAM53C, FBN2, FBXO6, FERMT1, FGFR3, FGFRL1, FKBP1A, FLNC, FN1, FOS, FOSB, FOXC1, FOXO1, FOXO4, FRAS1, FST, FTSJ1, FUCA1, FUT4, FXYD5, GABARAPL1, GABRE, GADD45G, GAL, GALNT11, GALNT18, GALNT6, GAS1, GCNT2, GDPD3, GFOD1, GGCT, GH1, GHR, GIPC1, GJA1, GKN1, GLDC, GLDN, GLIPR1, GLIPR2, GLRX, GNA12, GOLT1A, GPBAR1, GPC4, GPD1L, GPSM1, GPSM2, GRAMD2A, GRB10, GSTA2, GSTA3, GSTA4, GSTM1, GYS1, H2BC21, HACD1, HBA2, HBB, HBE1, HBZ, HCAR1, HEG1, HELZ2, HES1, HES4, HFE, HLA-G, HMGB2, HMOX1, HOOK1, HOPX, HPCAL1, HPGD, HS3ST1, HS6ST2, HSD17B1, HSD3B1, HSPA1B, HSPB8, HTRA1, HTRA4, ID2, IDH1, IFI27, IFI35, IFI6, IFIH1, IFIT1, IFIT3, IFITM1, IFITM2, IFITM3, IGDCC3, IGF2BP2, IGFBP4, IGSF5, IL10RB, IL13RA1, IL18R1, IL1R1, IL1R2, IL1RAP, IL2RB, IL32, ILDR1, INSL4, IRF6, IRF7, IRF8, IRF9, ISG15, ISL1, ISM2, ISYNA1, ITGA1, ITGA2, ITGA5, ITGB5, ITPR3, JADE1, JAM2, JUN, KANK1, KBTBD8, KCNG1, KCNJ2, KCNK1, KCNK12, KCNN4, KCTD12, KHDRBS3, KIAA0040, KIAA1217, KLF4, KLF6, KLF9, KLHL5, KRT17, KRT23, KRT6A, KRT6C, KRT80, KRT81, KRT86, LAD1, LAIR2, LAMA3, LAMA4, LAMB1, LAMB3, LARGE2, LFNG, LGALS13, LHX2, LIMA1, LITAF, LRP2, LRP5, LRRC32, MACIR, MAF, MAFB, MAG, MAL, MAMDC2, MAN1C1, MANBA, MAOA, MAP7D2, MAPRE2, MAPRE3, MARCKS, MARVELD3, MB21D2, MBNL3, MCAM, MCCC1, MCUB, MET, MEX3B, MFAP2, MGAT4A, MICAL1, MLKL, MMP12, MMP2, MMP3, MMP9, MOCS1, MPC2, MPP1, MSANTD2, MSRB1, MT1E, MT1F, MT1H, MT1M, MT1X, MTARC1, MTDH, MTMR11, MTSS1, MTUS1, MUC15, MX1, MXRA7, MYLIP, MYO7A, NAPRT, NASP, NAXE, NCF4, NCKAP5L, NECTIN3, NEDD9, NENF, NFE2L3, NKX3-1, NLGN4X, NLRP7, NMNAT2, NOG, NOS2, NOTUM, NPL, NPTX1, NR2F2, NR4A2, NRP1, NT5E, NUAK1, NXF1, OAS2, OAT, ODAPH, ODC1, OTUD1, OXGR1, P4HA2, PAGE4, PAK6, PAM, PAPPA, PAQR7, PARP1, PARP12, PARP9, PCNX1, PCOLCE2, PDCD1LG2, PDCD4, PDE4B, PDK4, PDZD2, PEA15, PEG10, PEG3, PELO, PGAP1, PGD, PGF, PID1, PIEZO1, PIPOX, PISD, PKIB, PLA2G10, PLA2G7, PLAC8, PLAUR, PLCD3, PLCG2, PLCL2, PLEKHA7, PLEKHF1, PLOD2, PLOD3, PLPP3, PLS3, PLXNA1, PLXNB2, PMAIP1, PMEPA1, PNKD, PPM1H, PPME1, PPP1R14B, PPP1R18, PPP2R2B, PRG2, PRLR, PROCR, PROM2, PRR5, PRSS12, PSMB8, PSMB9, PTGFRN, PTGS2, PTH1R, PTPN1, PTS, PTTG1, PVR, PXDN, PYCARD, PYCR1, QSOX1, RAB11FIP1, RAB17, RAB32, RAB38, RAB3IL1, RAB7B, RAB8B, RADX, RALB, RALGPS1, RAP2A, RASD1, RASL11B, RBBP7, RBM24, RECK, REEP6, RELL2, RENBP, REPS2, RETREG1, RGCC, RGL1, RGS10, RGS2, RHOBTB1, RHOD, RIPOR1, RMI2, RP2, RPIA, RPS6KA1, RPS6KA5, RSRP1, RUNX1, RUSC2, S1PR3, SAA1, SAMD9, SEC14L1, SELENOM, SELENOP, SELL, SEMA3F, SEMA4B, SEMA6A, SERPINB7, SERPINE2, SERPINF1, SERTAD4, SGCE, SH3BGRL2, SH3BGRL3, SH3GLB2, SH3PXD2B, SHROOM3, SIAH1, SIAH2, SIGLEC6, SIRPA, SLC12A8, SLC12A9, SLC13A4, SLC15A3, SLC19A1, SLC19A3, SLC20A1, SLC22A11, SLC22A23, SLC25A15, SLC25A36, SLC25A37, SLC27A1, SLC27A2, SLC28A2, SLC2A8, SLC30A2, SLC35F2, SLC39A8, SLC40A1, SLC41A2, SLC43A2, SLC4A8, SLC52A1, SLC52A3, SLC6A4, SLC7A1, SLC7A6, SLC7A7, SLC7A9, SLCO2A1, SLCO4A1, SMAD3, SMARCA2, SMIM43, SMPDL3A, SNAP91, SORBS1, SORT1, SOWAHC, SOX7, SP110, SPESP1, SPINT1, SPINT2, SPIRE1, SPIRE2, SPRING1, SPRR2G, SPRY1, SPRY2, SPSB1, SPTLC3, SPTSSA, SSH2, SSPN, ST14, ST6GALNAC4, STAT1, STAT4, STEAP3, STK10, STK26, STMN1, SUN3, SUOX, SUSD2, SVEP1, SYNE2, SYT7, TACC2, TACSTD2, TAGLN, TAP1, TAP2, TBL1X, TBX3, TCEAL9, TCIM, TEAD2, TENT5C, TES, TFCP2L1, TFPI2, TFRC, TGFB2, TGFBR2, TIMP1, TIMP2, TJP3, TLE2, TLE5, TLN2, TM7SF2, TMC6, TMEM123, TMEM125, TMEM150A, TMEM37, TMEM63A, TMEM8B, TMT1A, TNFAIP2, TNFRSF25, TNK2, TOB1, TP53I3, TP63, TPK1, TPM1, TPM2, TPST2, TRA2A, TRIM21, TRIM22, TRIM8, TSC22D1, TSC22D3, TSPAN13, TSPAN14, TSPAN17, TSPO, TTPAL, TTYH3, TUBB6, TUSC3, UBAC1, UBASH3B, UBE2L6, UCK2, UCP2, URGCP, USP13, VAT1, VAV3, VGF, WIPF1, WLS, XAF1, ZDHHC9, ZFP36, ZNF165, ZNF750, ZNRF3
